Gene lists read by software from the paper's tables and supplementary files (Rummagene). Names were converted to human gene symbols, whatever the organism studied; row order is not kept.

Genes (277): ABHD10, ACADM, ACP1, ACTR10, AHI1, AMN1, ANKMY2, ANKRD49, ARB2A, ARL14EP, ARMC1, ARMC10, ARPC5, ARPP19, ASNSD1, ATP5MF, ATP5MG, ATP5PB, ATP5PF, ATP5PO, ATP6V1G1, ATRAID, AUH, AZIN1, BBIP1, BBS10, BCAS2, BOD1, BTF3L4, C11orf58, C14orf119, C14orf39, C18orf32, C1D, C2orf76, C3orf38, C5orf15, C5orf24, C6orf120, C8orf76, C9orf153, CACYBP, CALM2, CAPZA2, CASD1, CCDC126, CCDC138, CCDC169, CELF4, CENPQ, CEP20, CEP57L1, CHCHD2, CHCHD7, CHM, CHMP2B, CIAO2A, CMC2, CNIH1, COA5, COA8, COG6, COMMD10, COMMD2, COMMD3, COMMD7, COMMD8, COPS4, COPS8, COQ10B, COQ3, COX16, COX7A2L, CRBN, CRIPT, CSTF3, CTDSPL2, CTXN2, CYB5R4, CYRIB, DCPH1, DCTN6, DCTPP1, DERA, DIMT1, DMAC2L, DNAJB9, DNAJC8, DPH3, DPH5, DPH6, DPM1, DPY19L4, DPY30, DSTN, DTD2, DTWD1, DUS4L, DYNLT1, EIF1AX, EIF1B, EIF2A, EIF3E, EIF4E2, ELP5, EMG1, ERGIC2, ERH, ETFA, ETFRF1, EXOSC8, FAM204A, FAM217B, FBXL4, FBXO3, FBXO30, FERRY3, FITM2, FPGT, FUNDC2, GABPB1, GEMIN7, GFM2, GGH, GGPS1, GIN1, GON7, GPALPP1, GPN1, GPN3, GRXCR1, GSKIP, GTF2H2C, GYG1, H2AZ2, H3-3A, H4C6, HACD3, HACL1, HAT1, HAUS1, HDDC2, HEBP2, HINT3, HMGN2, HNRNPC, HNRNPLL, HSDL2, HSPA14, HSPA8, ICE2, ING3, INIP, INTS10, IPO11, ISCA1, ISCA2, JKAMP, KBTBD3, KGD4, KLHL23, KRTAP19-8, KRTAP3-2, KRTAP7-1, KRTAP9-4, LRRC40, LSM2, LSM3, LSM5, LTAP1, LYPLA1, LYRM1, LYRM2, LYRM7, MAGOHB, MAGT1, MAP7, MARCHF7, MATCAP2, MEAF6, MED21, MED27, MED7, MEMO1, METTL18, METTL2B, METTL5, METTL6, METTL9, MICOS10, MICU2, MICU3, MIER3, MMADHC, MMGT1, MOB4, MOCS2, MORF4L1, MORF4L2, MPC1, MPC2, MRPL13, MRPL15, MRPL22, MRPL32, MRPL33, MRPL39, MRPL44, MRPL48, MRPL50, MRPL54, MRPS10, MRPS14, MRPS15, MRPS28, MRPS35, MTHFD2L, MTMR6, MZT1, NAA20, NAXE, NDUFAF4, NDUFAF5, NDUFAF6, NFU1, NIF3L1, NIPSNAP3A, NMD3, NUDCD2, NUP35, NUP43, NXT1, NXT2, OLA1, ORC3, ORC4, ORC5, OSER1, OXSM, PAM16, PCMT1, PDHX, PDZD11, PEX2, PEX7, PFDN4, PGM3, PHGR1, PHOSPHO2, PIGH, PLEKHF2, PMPCB, PNPLA8, POC1B, POC5, POLE3, POLR2G, POLR2K, POLR3C, POLR3F, POLR3G, POP4, POT1, PPIL1, PPIP5K2, PPP1R2, RBIS, RLIG1, SAMTOR, SHLD1, SINHCAF, SMIM26, SVBP, TEX44, TMEM267, TSLIG2, XTBD1
Column: oncotarget-08-105196-s003.xls-Negative_correlation_with_Spn-Unnamed_0
Caption: r<-0.350, to identify genes that correlate positively or negatively to Spinophilin levels in tumors (**Supplementary Table 5**)

Genes (144): DMAC1, GET1, LYSET, PPP1R8, PPP2R3C, PRDX3, PRELID3B, PRMT3, PRR23A, PSMA1, PSMA2, PSMA3, PSMA6, PSMC2, PSMC6, PSMD10, PSMD14, PSMD6, PSMD8, PYROXD1, QRSL1, RAD51B, RARS2, RBBP9, RBM18, RCHY1, RFESD, RMI1, RNF115, RNF13, RNF2, RP2, RPA2, RPAP2, RPL26L1, RPL5, RSL24D1, RWDD1, SCFD1, SCOC, SDHAF2, SDHAF3, SDHAF4, SELENOT, SENP8, SF3B5, SGTB, SKIC8, SKP1, SLBP, SLC36A4, SLC38A6, SMIM11, SMIM12, SMIM8, SNRNP40, SNRPB2, SNRPE, SNRPG, SNX3, SNX4, SPHKAP, SPRYD7, SREK1IP1, SRP9, SRSF3, SUCO, SUMO2, SWT1, TADA1, TATDN1, TATDN3, TBCA, TCP1, TEFM, TEX15, TGDS, THAP5, THOC7, TIGD4, TIMM21, TIPRL, TM2D1, TMEM114, TMEM161B, TMEM167A, TMEM182, TMEM203, TMEM209, TMEM230, TMEM242, TMEM256, TMEM38B, TMX2, TMX4, TOX3, TPD52, TRAPPC13, TRAPPC2L, TRDMT1, TRMT11, TRUB2, TSEN15, TSNAX, TTC1, TTC32, TUBE1, TXNDC9, UAP1, UBA2, UBA3, UBE2E1, UBE2W, UBE3D, UBQLN1, UBXN8, UFM1, UNC50, USP33, USP44, USP45, UTP23, UXT, VBP1, VTA1, WDR12, YAE1, YRDC, YTHDF3, ZBED8, ZBTB41, ZBTB6, ZC3H15, ZCCHC10, ZCCHC17, ZCCHC4, ZCCHC9, ZFAND1, ZFAND6, ZFP1, ZMAT4, ZNF410, ZNF674, ZRANB2
Column: oncotarget-08-105196-s003.xls-Negative_correlation_with_Spn-Unnamed_1
Caption: r<-0.350, to identify genes that correlate positively or negatively to Spinophilin levels in tumors (**Supplementary Table 5**)

Paper: PMC5739631
